Paper: PMC12804806
Source: Rummagene, which extracts columns of genes from supplementary tables. Genes are given as human symbols even where the study used another organism, and not in the table's order.

Column: 41467_2025_67221_MOESM4_ESM.xlsx-Supplementary_Data_2-Unnamed_14
Genes (352): INA, VGLL3, STC1, NFASC, SULT4A1, SLC2A12, CAMTA1, PRDM13, USP42, IGF1, NFIB, CYRIB, GDF5, PHF20, NYAP2, IGF2BP1, ERC2, VAMP3, UTS2, TCF7L2, HLA-DQB1, ABCG2, HMGCLL1, HIVEP3, NUMBL, STMN4, PGK1, SMARCC1, MFHAS1, HOXB2, APC, HLA-C, MYBPC1, UBE2L3, C17orf67, TOX3, RAD51B, NADK, RBBP5, RHOA, FBXL20, ZFYVE21, EIF1AX, LRP11, SDK1, DDRGK1, ADAM19, FSD2, FOXN2, NEK4, MSX2, GNB1, DDN, COL21A1, CAMKV, INSR, CSGALNACT2, OMG, RFC5, TRAPPC13, CFAP61, CHPT1, NEFH, DSCAM, MVB12B, CLIP1, GPR173, DRAM1, ANXA1, NFE2L1, PGPEP1, TRPS1, SBNO1, TCF25, TNRC6B, FRAT1, HOXB1, DUSP8, RRAS2, RHBDL3, RCN1, SPP1, NSF, NPLOC4, GRK6, MSI1, HEATR5A, FANCA, SLC45A3, PKD2, BMP4, DPYSL5, CSTPP1, SHROOM3, VAC14, NMT1, DOCK5, EGFR, IRS2, CCHCR1, NTN1, HSD17B12, ZFP36L1, SH2D5, ZDHHC21, UQCC1, MRPL1, PIK3C3, SKAP1, POLR2M, SORT1, NOA1, KNTC1, NMNAT2, LSM4, CCND1, POU3F2, GNPTAB, ZNF236, SUFU, CRB2, MTMR3, ATOH1, SRSF3, HES4, PTPN12, HIVEP2, ZC3H12D, PLA2G1B, PLCD3, PPWD1, MBP, HP1BP3, DBN1, EML5, COPZ2, FAM120A, ZBTB26, LY6H, HOXB7, GRIN2A, TMCC2, WASHC3, JAG1, EPHA3, BSG, IGF2, SLC10A3, PAX3, REST, POU5F1, ASTN2, CCDC149, TCF19, LZTS3, OTUD7A, SMS, GDPD1, OR8U1, NT5C2, YLPM1, SSPN, CDK5RAP3, ARMC10, DEPTOR, PJA1, DYRK1A, RBM6, BCAT1, DPCD, GATA4, RNLS, TRMT11, PYGB, AKT3, PLXNB2, MTMR4, BEND3, HBEGF, RASGRP3, BICD1, IGFBP3, BARHL1, HOXD3, STRN3, FHOD3, CDC42SE2, FLT1, DMXL1, WSB2, LIN28A, PER3, FAF1, PCDHB2, PCMT1, NRG1, MLLT3, PTK2, ZC3H7B, PLEKHB1, CELF4, HINT3, CENPW, IRAG1, LRP4, CSNK1G3, RIC8B, MACF1, HLA-B, EIF2B4, AKAP6, DEF8, UPK1A, MBNL1, SPTBN1, NLN, MED18, GJB6, LRP2, DSTYK, SEPTIN11, TMLHE, CFAP299, NFIX, GAN, KANSL1, KDM2A, ACSBG1, FOXJ1, CRIPT, MON1A, NUP43, IGF1R, FREM1, SPMIP3, HCAR1, PLEKHM1, MTUS1, IFNA21, WDFY3, BTRC, WNT3, AIMP2, PXMP4, CRY1, RPEL1, CIART, GRIFIN, PCTP, EFTUD2, POLR3B, ATP1B2, PAPPA, MXI1, NF2, HHIP, TRIM54, FNDC3B, MRPS21, MYEOV, ESRRG, JAKMIP3, NUFIP2, EIF2AK1, B4GALT5, BMP6, NF1, L3MBTL3, AGO2, FRAT2, ALCAM, SGIP1, NAPRT, CD46, GRB10, BMP5, PDCD11, SELENOO, AFAP1, GMNC, LRIG1, SKIC8, PTPN1, CDK6, NAPEPLD, TAB2, WNT16, ADAMTS6, SOX7, KIF1B, TAF2, RIPOR3, FOXO3, PTEN, SPIRE2, SDCCAG8, TCF12, PLXNA4, NINL, KIAA1328, GJB2, AMPD3, DNAJA4, ALDH1A2, KATNA1, SLX4IP, NCOA7, SGTB, PDHA2, USP14, KIAA1614, CNTN2, ENTPD6, TEX14, LTO1, DIP2B, NCKIPSD, DST, AKAP10, PIGF, IFNGR1, POU4F2, FAM3C, MTCL1, DGKZ, SPECC1, WHAMM, OLIG3, MED1, SNX31, FANCE, MNT, EPHB4, SEMA3D, SRPK2, MSRA, KLHL29, USP4, NFAT5, PPARGC1A, SLC4A1, XKR6, C1orf185, VBP1, PHF2, RAPSN, CNOT6L, FAM153A, EIF2AK3, MAX, XPR1, RPL37A

Column: 41467_2025_67221_MOESM7_ESM.xlsx-Supplementary_Data_5-Unnamed_13
Genes (108): PJA1, COL23A1, SGTB, PKD2, ZSCAN31, BANK1, CYB5B, DRAM1, CAMTA1, IGF1, UCP2, SLX4IP, FOXP4, NUAK1, PRKAG2, RIC8B, PGPEP1, FAM187A, SLC5A5, KANSL1, SUFU, PLEKHM1, SNTB1, CELF4, NFAT5, CRAMP1, NUP37, MSX2, CYB561, SLC38A7, ABHD3, DDRGK1, AFAP1, CCND1, FOXO3, FAM3C, FGD4, DMXL1, PLCD3, BMP5, PLEKHG3, WNT3, STRN3, ABCG2, NSF, GPATCH1, RBM20, SPIRE2, IFNA21, ARHGAP20, WASHC3, ARL17B, NCKAP5, PPARGC1A, CRB2, KATNA1, HIGD1B, RHPN2, ADAMTS8, RSPO2, NYAP2, MANBA, SUN1, MSX1, PPWD1, LRP8, ZDHHC21, C16orf95, PRSS16, MAPT, ATAD3C, LZTS3, AKAP10, PAX3, SLC39A14, SLC68A1, GOLPH3L, PAPPA, COL21A1, EIF2AK3, LSM4, SLC30A10, DGKI, RASGRP3, POU4F2, GMNC, EHMT2, TRIM8, ASTN2, GFAP, SLC39A8, MAP3K1, TRPS1, NLN, EIF2AK1, ALDH1A2, PTPN1, WNT16, TRIM23, ATXN10, KIAA1755, WWC1, AKT3, ARHGAP23, GAL3ST1, ARL4C, ADAMTS6, PCMT1

Column: 41467_2025_67221_MOESM11_ESM.xlsx-Supplementary_Data_9-Unnamed_1
Genes (69): DRAM1, PKD2, GAN, TXNDC5, HOXB3, TRIM32, PCTP, IGF1, IRS2, RYBP, WNT5A, NFIB, SOX6, PAPPA, NFASC, FAM3C, DCC, PABPC1, MYCN, DDHD1, SHQ1, AMPD3, MYEOV, ACKR3, AKAP10, TCP11L2, FGD4, PPARGC1A, NFAT5, PJA1, PRDM13, CENPW, IGFBP5, EGFR, SLC35B3, CDK6, PTPN1, TOX3, FOXO3, HEY2, RFX4, PER3, NYAP2, TRPS1, IGFBP2, IRX2, BMP6, PAX3, HOXD1, MAP3K1, CPEB2, SACK1B, SLC10A7, CYRIA, HES1, MAPT, FAM120A, SGTB, CAMTA1, NFIX, STC1, CELF4, BMP5, MYC, TPGS2, OPA1, AKAP6, EIF2AK3, CCND1

Column: 41467_2025_67221_MOESM12_ESM.xlsx-Supplementary_Data_10-Unnamed_1; 41467_2025_67221_MOESM26_ESM.xlsx-Figure_4a-CHR
Genes (186): MLLT3, TULP4, CFAP299, IRX2, MFHAS1, MEF2C, FAM53B, APC, WNT3, AMPD3, IGFBP2, DPYSL4, ATP11B, LRIG1, STC1, SEPTIN11, ANKRD28, IFNGR1, SSPN, PIK3R1, HSD17B12, MAX, TRIM23, LY6H, DDHD1, NF1, VGLL3, NEDD1, PBX3, CELF4, DSCAM, MSX2, RYBP, PCTP, CNOT6L, TCP11L2, FAM3C, RASGRP3, SLC35B3, CCND1, OMG, HES1, MRPL1, TRIM32, ACSBG1, STRN3, IRS2, NFASC, DDX6, PFKFB3, MBP, RPL37A, UNC5C, PRDM13, HDGFL1, SMARCC1, BMP4, IGFBP5, HOMER2, WNT5A, WWP2, GAN, SPECC1, MYEOV, TXNDC5, GRB10, BMP6, KIF1B, TRPS1, PJA1, DYRK2, RFC5, PAPPA, RFX4, CNTN2, SDK1, FGFR2, PTK2, ADAM19, ARHGAP5, GGACT, MEGF10, MYCN, NFAT5, DMXL1, LATS1, NF2, MXI1, KIAA1614, CAMTA1, EGFR, FRAT2, PABPC1, MAPT, STMN4, MTUS1, BICD1, EIF2AK1, PKD2, AKT3, WNT7B, BARHL2, RHOQ, ZBTB26, GMNC, PAX6, SPMIP3, REST, HES4, RIPK2, LPP, IGF1, OPA1, CRABP1, AFAP1, HEY2, SOX6, ENPP2, CYRIA, HHIP, SRPK2, LRP2, XKR6, L3MBTL3, CDC42BPA, FOXJ1, POU4F2, PPARGC1A, CDK6, WHAMM, AKAP6, SGIP1, NFIX, KMT2E, FOXO3, FLT1, SUMF1, TOX3, TMEM161B, NRG1, MYO18A, PAX3, GJB2, AKAP10, CPED1, SHQ1, MTX2, SOX7, HIVEP2, CPEB2, MAP3K1, ZFP36L1, PLEKHG7, IGFBP3, IGF1R, PER3, PTPN1, NMNAT2, ACVR2A, MACF1, MYC, DCC, CENPW, LRRN1, RHBDL3, ELOC, MTMR3, PDLIM5, CDKN2C, CNOT2, WNT16, PRKCQ, DST, NYAP2, MBNL1, NFIB, HIVEP3, NTN1, ACKR3, EIF2AK3, DRAM1, BMP5, PAX7, KLF7, POU3F2, FAM120A

Column: 41467_2025_67221_MOESM15_ESM.xlsx-Supplementary_Data_13-Supplementary_Data_13_Shared_and_distinct_genes_between_brainstem_substructure_volumes
Genes (154): CCND1, EGFR, STMN4, TRIM23, ANKRD28, GGACT, NMNAT2, ZBTB26, NEDD1, NFASC, MRPL1, MYO18A, FAM53B, AMPD3, IRS2, WNT7B, RASGRP3, PAPPA, APC, IGFBP2, NFIB, TRPS1, HHIP, PRKCQ, MTX2, FLT1, FRAT2, MLLT3, SUMF1, BMP5, NRG1, KIF1B, MFHAS1, HIVEP2, MYCN, POU4F2, DRAM1, RHBDL3, NF1, LRP2, LPP, IGFBP3, SPECC1, WNT5A, SDK1, VGLL3, MAP3K1, CDC42BPA, DYRK2, SMARCC1, BMP6, GJB2, LY6H, FAM120A, ARHGAP5, PRDM13, PAX3, DSCAM, MEGF10, SRPK2, PKD2, CAMTA1, AKT3, STC1, BICD1, CNTN2, ATP11B, DST, IRX2, SOX6, DCC, L3MBTL3, CELF4, GRB10, FOXJ1, SPMIP3, CENPW, XKR6, SSPN, PTPN1, PCTP, IGFBP5, BMP4, CPED1, CYRIA, GAN, CNOT2, OMG, BARHL2, FOXO3, PPARGC1A, RHOQ, TMEM161B, LATS1, MEF2C, STRN3, CDK6, HES4, TCP11L2, MBP, CPEB2, DMXL1, DDX6, NYAP2, RFX4, PDLIM5, AKAP6, ACSBG1, PTK2, ADAM19, HES1, CRABP1, RFC5, MAPT, TULP4, TOX3, SHQ1, NFAT5, WHAMM, MXI1, OPA1, IGF1, RYBP, PAX7, MBNL1, NF2, MYEOV, CDKN2C, MACF1, NFIX, PJA1, MSX2, TRIM32, IGF1R, PABPC1, ZFP36L1, DDHD1, PER3, HEY2, SEPTIN11, CNOT6L, DPYSL4, EIF2AK3, PLEKHG7, HIVEP3, PBX3, WNT16, PAX6, HSD17B12, KIAA1614, HDGFL1, RIPK2, KMT2E, KLF7

Column: 41467_2025_67221_MOESM22_ESM.xlsx-Supplementary_Data_20-Unnamed_14
Genes (1288): GOLGA3, CFAP299, NLN, LTBP4, ABO, TNFRSF11B, KIFC1, ARHGAP26, ANTXR2, PHIP, MEF2C, ASXL3, ANXA4, FBXW4, JMJD1C, CDK5RAP3, SPTBN1, MAU2, RALY, GLIS3, CHSY1, MICB, IMP4, SSH2, TMIGD1, CTNND1, TRPV4, AREL1, SPIRE2, CXCR5, OSBPL7, MAP2K5, HNRNPD, CDK18, HLA-B, WNT7B, XRCC4, FHIT, DEF8, INA, KLF7, CD34, ATP1B2, KLHL29, XPNPEP1, PGAP3, GNB1, ZKSCAN1, LPIN3, ANKRD28, PCDH9, QSOX2, SREBF2, SOX6, TNFRSF19, HCK, GPC6, SACK1F, SNX24, IP6K2, PCNX2, MAP4K5, AKR1B10, STAB1, PSMD6, BMP6, UBXN2A, NKX1-1, ITIH1, DYNLRB1, COL4A4, AFAP1, SRP54, UPF1, UBR5, SLMAP, TP53, PARP16, MAGI2, ATP2A2, SETD1A, HM13, CYFIP2, EVX2, CSTPP1, NAE1, GPR19, RGS12, ITCH, LZTS3, NLGN1, CCDC170, KLHL21, ATP5MC2, ADCY4, CSNK1G3, NFIX, LRMDA, VAV2, FAM186A, PMP22, EEF1D, SP1, COL6A1, GON4L, SELENOV, SLC4A1, SLC45A3, KIAA0930, AGO3, PRKAB2, L3MBTL2, ST6GALNAC1, SH2B1, MIER3, PPM1L, TRIM63, SLC2A12, ST8SIA6, SOCS2, MAF, KMT5A, DDRGK1, TSPAN8, CCDC149, MAPKAPK3, MAML2, PPIA, ANKRD45, CDKL1, ATXN1, LDB2, RBM23, SKAP1, NEBL, SMAD3, OR5V1, SLC7A8, BTNL2, CDC73, POLR2A, LSMEM2, SMAD6, PRDM6, AURKB, RUNX2, HSF5, ITPKB, ZNF169, PSMB1, ARMH1, ZNF771, RAB6A, AGBL2, SLC2A1, CBLN3, SLC16A10, INSR, ZFAND6, CHN2, LSM4, DYRK1A, HMGA2, HLA-A, KCNJ5, KIAA1755, NCR3, UBE2L6, SEPTIN9, HIPK2, UBE3C, MYT1, NKX2-2, CYP3A7, SMUG1, CBX5, ARID1B, NRSN1, SSH3, DAG1, ECE1, CREB1, CYRIB, PPARGC1B, SLC4A10, GFAP, PITPNM2, ARHGEF3, BMP4, ST7L, RERE, GIPC2, ZFR, RAPSN, EXOC6, MEI1, TARS2, VLDLR, PPM1E, DLC1, FAM185A, MTMR4, GMEB2, PAX5, INPP5E, DLL1, TLN1, TBC1D9B, TRMT11, LINGO1, EML1, ABR, CAMKV, AKTIP, NCK1, XRN2, CSK, DFFA, USP42, TFDP2, ARMH3, ARL4C, MED24, FNDC3B, TOP3B, MAP2K2, ZNF346, HIVEP2, ATP6V0A1, DPP4, FBXO5, STRN3, PGPEP1, RIPOR2, RNF130, TTLL4, CYP2R1, UBE2E1, L2HGDH, HOXD13, TUBA1C, AKT3, TMEM167A, ZCCHC8, LRBA, CELF4, SLC38A7, PTPRB, PAAF1, PIK3R3, WHAMM, RYK, MICAL3, WNT3, MON1A, ADAM15, RANGAP1, HP1BP3, HPD, IFT172, DIP2B, HACD3, ZIC4, GPATCH8, SLC19A2, CNIH4, FES, HARS1, GPR139, LEKR1, APOE, ENTPD6, RIMS1, LYZ, CNOT2, CCHCR1, LRRTM4, TULP1, STK17B, USP8, LIMA1, QNG1, PFDN1, COLEC10, FGFR1, DNAJA3, CDHR4, TSEN15, KTN1, NTM, TMEM131, PRRT1, PRSS51, RPRD2, IQSEC1, OCM, ALG14, AZIN1, VGLL3, CAPZA1, DMXL1, CHLSN, MPHOSPH9, C5orf63, QKI, RPL37A, TRA2B, ABCA8, RGS14, DEFB135, LHFPL2, TCF12, TOMM40, SBF1, GIPR, APOC1, MAEA, IKZF3, CAPN8, JAKMIP3, ATOH1, TIE1, TMEM81, NEGR1, RNLS, LAMA2, STAU2, EFTUD2, MNT, COMMD7, FAM89A, ESRRG, SPPL3, SUN1, NUP43, POM121L2, WHRN, ZNF280D, VMP1, PCGF2, NOTCH3, UBASH3B, SUN2, PSMC3, CPNE4, PTPN1, ZFP36L1, RAD51B, GTPBP2, ACTRT2, ZBTB35, MFSD6, CRHR1, XCR1, MOBP, TCF7L2, LIN9, DAND5, PM20D1, ASTN2, FOXF2, SLCO1A2, ZBTB9, PHACTR1, CENPA, MYH6, TRPS1, RASAL1, STAT1, SVIL, CUX2, LACTB, ADGRL3, PAFAH1B1, TAFA1, CFL1, LRRC56, RCN1, PPARGC1A, GRID1, KCNQ4, ELK4, KDM2A, IDUA, CPNE5, PRDM16, ZNF629, CDKAL1, RREB1, CTRB2, NPAS3, PROM1, NT5C2, IGF2BP2, FSTL1, SMG1, CBFA2T2, MAPT, IRX1, MEGF9, ULK4, KAT2B, CUL4A, GUCY1A2, PPP4C, GSN, CALB2, PURB, VAT1, NEO1, CRISPLD1, SIPA1L1, ENTPD4, MAP1LC3A, CCDC9, KANSL1, USP4, PTPRJ, PCMT1, ARHGEF12, CSMD1, NBEAL1, FBXL4, NUMBL, SIK3, IRAG1, NUCKS1, DPP10, CACNG2, PDE10A, DPYSL5, LMX1A, MARK3, TMPRSS6, TMEM161B, SLC22A17, TPM3, ZNF521, ARHGAP27, RNF123, FOXP1, KLF12, ABCA12, MXRA7, PXMP4, PBX3, TP53AIP1, LY6G5C, IST1, HOMER2, HAX1, MANBAL, AXL, PIGF, PBX2, LRRC28, LIN28B, POFUT3, HAGH, TSPAN14, DNAJC13, YEATS4, ENOSF1, AMZ1, NFRKB, MBNL1, SCAPER, UBA7, DOCK3, DNAH12, SALL1, PJA2, PIGU, UNC5C, PRELID3B, PDE7B, MITF, ERAP1, KIF21A, NFIA, LACTBL1, OASL, CACNB2, CLPTM1L, PDLIM1, NRXN1, H2BC5, AP4M1, TRPM8, MTMR3, PLXND1, KIAA1549, NT5C, SMG6, NAA40, EMSY, TAF5, CYB5B, IGFBP3, KCNQ1, S100Z, USP36, TET1, SESN2, PLPP3, LARP1B, NMT1, KDM2B, PLCL2, SLC41A1, SETD1B, STAG1, TASOR, BRCA1, PTK2, HIVEP3, MTRFR, OTX2, CD14, PLA2G1B, KCTD17, CLEC3B, ADAMTS8, KIF27, KIAA1586, SPEN, BAG6, CNTLN, ILRUN, OLA1, HOXB1, SETBP1, CDH11, FOXP4, C1orf185, GOLPH3L, CNMD, PLEKHG5, ATG7, NSF, ADAP1, UPF3A, MYBPC3, LEF1, ZNF396, TRIT1, TAFA5, MCC, IGF1, PICK1, GRIFIN, TBC1D14, ZC3HC1, TANC1, HCAR1, MAL2, IGSF9B, MVB12B, CCDC77, IER5, WHR1, TINCR, SRGAP3, MME, ITGB1, SH2B2, BRSK2, ZNHIT3, CDK14, CDC42SE2, UBAP2L, CEP85, PDLIM5, CCDC148, SBNO1, BTRC, MASP2, CKB, RP1L1, DPEP1, SCARB1, GPATCH1, SCYL1, SIRAL2, HNRNPR, ZFAT, PTPRK, RAB3C, DEFB136, MLXIP, OLFM4, DDB2, TRIM65, SCARB2, ITGB5, KALRN, PLXNA4, DCP2, SLC44A4, PHF2, PC, SPATS2L, PEAK3, ACAN, ZBTB17, UHRF2, PKP4, NINL, CAMTA1, MCCD1, PAM, FXR2, PCNT, RASSF1, CELF1, EIF2B4, TRIM26, MLLT3, HECTD1, PAPPA2, CHCHD3, SERPINA1, WWP2, CDC42BPA, FBLN5, SOCS5, IQCE, HLA-DQA1, AKAP13, OGDHL, ARK2C, SNU13, SUPT5H, MPI, TRIB2, MAX, PYGB, DNAJC11, APLNR, NT5C1B, IL21, PCGF6, KDM5A, SLC68A1, CELF2, TUSC2, SMARCC1, SYT4, NUP210L, LGALS1, CFH, HLA-DRB1, HYDIN, SUGP1, ZNF775, PTPRF, PTPRR, CDH13, ART3, DLST, SKAP2, ACTG1, AMPD3, CYTH1, TRA2A, MED18, TCF7L1, ADGRV1, FAM120A, KDM4B, PLEKHG1, SLC39A8, NRAP, RAPH1, PGM2L1, NEK4, BCAT1, DUSP6, KIF5A, SIPA1L3, SFXN2, SENP6, HBEGF, MAPKAP1, ZBTB1, MKLN1, COL21A1, MRPS35, ZFHX4, PRPF18, ZNF44, SLC29A2, KLHDC8B, IHO1, BCL11B, RNF141, EPPK1, ZNF438, RIPOR3, CABP4, C3orf18, CEP85L, TANC2, AFG3L2, SDCCAG8, CNTN6, PIM1, ANK3, APOLD1, FBN1, CEP112, KCNK3, TTBK1, ZFAND2B, SOX5, RFT1, NFIB, EIF2AK1, PREX1, TRUB1, BHLHE41, ZNF652, B4GALT5, IGF2BP1, TERT, AKIRIN2, RBM6, RUFY1, R3HCC1, UBE2L3, MEGF10, UNC13D, FSD2, SLC5A7, POU4F2, CREB5, ARVCF, PARP6, SOAT1, PAWR, KDM3B, CCDC34, ATG16L1, JAZF1, SYNGAP1, PITPNM1, SEC14L3, FYCO1, ABHD17C, APOC3, DRD2, DDI2, IFT74, FAM120B, YAP1, SALL3, USP14, SPTB, IQCF2, CDK6, ARHGEF40, VSTM4, FGD5, MEAF6, YWHAE, RSBN1L, NAPEPLD, SLC25A26, GPBP1L1, DAP, MDM4, KIF1B, ID1, CSMD3, STRBP, PIEZO1, BAG3, CNBD1, MAST3, BTLA, WASHC3, ALDH1A2, NUMB, CALCOCO2, SLC45A1, WWC2, CSRNP3, MXI1, SLC10A4, SLC6A13, POU6F2, PUF60, UBE2V2, SMIM45, DCDC1, NOL4L, RGS17, NMNAT2, SCAI, ZSCAN23, GRIN2A, STUM, PADI2, ERBB4, USP45, ZC3H3, NR1H3, SLU7, HINT3, PARP10, NEK3, GGNBP2, NCOR2, METAP1D, TKT, LRIG1, DACH1, HDLBP, ANKS1A, IFRD2, STXBP1, MFHAS1, IL20RB, MYO1D, PGF, NTSR2, BLK, TLR5, PMFBP1, SP7, DOCK5, UFSP1, C1orf159, GJC3, RASA3, GPR135, PIP4K2B, AKAP6, ADAMTS6, IL1R2, CFAP74, PLEC, NCKIPSD, RFTN2, TAF4, NRBP2, CNTN2, QSER1, AFF1, NEK7, IP6K1, MTSS2, BMAL1, LTAP1, FAM91A1, ULK3, SLAIN1, SPAG9, BCAR1, FBXO46, FCHSD2, CACNA2D2, ESR1, NEK10, CBLB, EGFR, PSMG1, SBF2, FAM193A, SLC47A1, REST, SAMD9, SLC28A1, NFAT5, GIP, NUP160, DDN, METTL15, RAD51C, SMNDC1, CCDC141, HNF4G, PROX2, WNT2B, CPNE7, ZFHX3, DEFB134, MED8, CAMKMT, UBR3, KIAA2013, HCLS1, SPI1, ZC3H7B, MOB2, CCDC30, SSPN, FADS2, HNRNPAB, HMGN1, STARD13, PPP2R2A, MSANTD1, SNAP91, TEX46, TOX3, SLC25A48, FRY, RTN4, VEZT, NCAM1, PALLD, LRRC71, AAR2, FAXC, PYCR3, TRAIP, MST1R, BTN2A1, PTPN13, TOX, ALDH5A1, SLC40A1, SRSF3, MRPS34, SRRT, CCL19, ARHGAP40, RNH1, LCLAT1, SH2D3C, LAMA5, FAAH, ADK, HRH3, USP50, FBXL13, ARIH2, SCAMP1, RGMA, SPATA2L, PLEKHM3, EIF2AK3, ZAN, PMVK, GPR151, RASGEF1C, WDR70, CCDC157, TNPO3, PCDH7, RPS6KL1, SMOC1, ZDHHC5, GBX1, RASSF8, ST3GAL3, GRB10, ANKRD11, BSN, ADAMTS7, DPF3, SLX4IP, CNOT1, BRWD1, BTN1A1, VAMP1, PELI2, MYO6, KIAA0040, CASP7, NEUROD2, LRP4, GNL1, ANK2, HOXD3, TSPAN10, GMNC, SEC16A, UQCC1, SPOCK1, N4BP2L1, EIF4G3, CANX, EBF1, MYCL, PLXDC2, PCSK7, LNPK, MPPED2, KIF2A, ZSCAN31, HOXD10, ABT1, ZBTB7A, CTPS1, PIM3, MAP3K1, ARSA, SLC39A12, PRKCB, ATAD2B, ANO4, ZNF804B, CHST3, ROBO2, THOC1, PDXDC1, DEFB115, LUZP1, PIK3R1, FURIN, PLXNA2, DCDC2, C1orf115, ZNF283, STK39, RNF220, CPEB4, IRS2, PLEKHA7, SZT2, IGIP, BCL7C, CHFR, TRAK1, PRR14L, INKA2, GRID2IP, RHBDD1, CTC1, MAN1A1, SLC35F1, BNC2, ALG8, FAM114A1, CDIP1, FHOD3, NCAN, NME1-NME2, TRIM9, AMBRA1, HBS1L, ACVRL1, DTX1, VAC14, DHODH, ARB2A, KCNJ4, EML6, CACNA2D4, CDK5RAP1, HDGFL1, IGF1R, ARHGEF28, BTN3A2, KHNYN, EPHA3, NR5A1, HLA-C, U2SURP, KIAA1328, MYEOV, PARD3B, KCNMB4, RPEL1, ELL, ZSWIM6, STK24, QRICH1, PLEKHM1, EPS15, PLCL1, PRAG1, PPP2R2B, STARD3, EIF5B, HSD17B3, EPHB4, DLG4, LIMS1, PTPN12, SCAND3, FOXO3, GXYLT2, MUC13, CIART, ERC2, CEP120, RANBP3, ARL3, HES4, TBX18, ST3GAL2, HSD17B12, TMED3, GSDMB, DPP8, VGLL4, FAM171A2, AP3M1, FANCA, FLT1, MACF1, NPPB, SGTB, MYO15A, PRIM2, C12orf42, CALML6, PLCXD2, PRKD3, CORO7, ZBTB46, ITGB8, PKHD1, CDC25A, SLC16A8, CHRNB1, DNAAF9, PDE8A, APCDD1L, ATG13, MYO19, FAM110D, ADAMTS20, SHBG, YLPM1, CYP3A4, RUNX1T1, HEYL, SLC46A2, HTT, RHOA, VPS54, EDEM2, NOX4, CPEB1, SPECC1, COX5A, UBAP2, HACL1, PKDCC, ZNF423, POU5F1, FIP1L1, H1-0, CUX1, ZBTB20, C6orf58, DAGLA, TRMT61A, NCOA6, RPGRIP1L, PAX6, XKR6, BIN1, P4HTM, ZC3H15, CTBP2, FGFR2, TSC22D2, HLA-DPA1, NADK, ACLY, PCNX4, SND1, L3MBTL3, SNX31, SLC12A9, NYNRIN, POLR2M, CALN1, C1QL1, PLCD3, ORC5, PARPBP, ANKS1B, IPO11, CRYBA1, TET2, ZNF383, FGF5, RHBDL3, SYT13, AMIGO1, CRK, PIGL, YPEL2, BMP5, PER3, CCND1, GABRA1, PLEKHA6, WNT1, RBL2, FGFRL1, RAB27B, ZNF385B, ARHGAP39, DSCC1, ELOC, SRPK2, SEMA3A, AKNA, KSR2, ATXN7L2, ZNF701, AGXT2, ROBO1, JMJD6, ICA1L, DCAF4, RRP9, TSBP1, CNNM2, INAFM1, RHPN2, SLC24A2, RAB2A, ATF1, LTBP2, GDF5, ZNF322, TNRC6B, ZNF536, ERBB3, DST, GNAI2, FANCE, LDLR, CRABP1, RASL12, UNC79, REM1, CHD2, MYL12A, MYT1L, CUL3, LMX1B, DNAJC8, CNTN4, HLA-DQB1, MSRA, THSD4, SUFU, TRIM2, TMEM98, FRYL, SHROOM3, SEMA3F, TAB2, LRP8, PRKAR2A, MECOM, GGT7, MFGE8, ELP4, SHCBP1L, RPS27L, AFDN, RIC8B, COLQ, PTGR3, UBN1, RECQL4, ANAPC10, GATA4, CDH2, CLEC16A, COPZ2, JAG1, ZNF391, NCOA7, SLX4, HELZ, SGIP1, AKAP10, CLIP1, TEX14, PRRC2A, TRIOBP, ME2, TFEB, LY6H, FAF1, TNFSF12, ERI1

Column: 41467_2025_67221_MOESM25_ESM.pdf-8-Unnamed_1
Genes (14): FOXO3, CPEB2, PKD2, EIF2AK3, TRPS1, CAMTA1, PAX3, MYCN, NFIB, TXNDC5, MAP3K1, IRX2, HES1, HOXD1

Column: 41467_2025_67221_MOESM25_ESM.pdf-9-PAPPA
Genes (37): TOX3, PABPC1, CDK6, HEY2, GAN, PJA1, TPGS2, EIF2AK3, FOXO3, PCTP, SOX6, WNT5A, DRAM1, PKD2, DCC, CAMTA1, PAPPA, MAPT, CCND1, STC1, IGFBP2, CENPW, IGFBP5, MYEOV, IRS2, SHQ1, CPEB2, IGF1, RYBP, CYRIA, MYCN, HES1, IRX2, PTPN1, PAX3, RFX4, SGTB

Column: 41467_2025_67221_MOESM25_ESM.pdf-10-MAP3K1
Genes (36): FOXO3, TPGS2, PABPC1, RFX4, EIF2AK3, EGFR, IGF1, AKAP6, PAPPA, IRX2, DRAM1, MYC, NFIB, NFASC, CELF4, RYBP, TRIM32, PTPN1, AMPD3, FAM120A, TOX3, OPA1, HEY2, PRDM13, BMP6, TCP11L2, SOX6, CYRIA, TXNDC5, CCND1, HOXB3, PER3, BMP5, CPEB2, TRPS1, FAM3C

Column: 41467_2025_67221_MOESM25_ESM.pdf-11-IGF1
Genes (22): SLC10A7, NFAT5, ACKR3, FGD4, TOX3, PPARGC1A, FAM120A, SLC35B3, DDHD1, SACK1B, RFX4, IRX2, MYCN, IGF1, NFIB, EGFR, AKAP10, CELF4, PJA1, PTPN1, NFIX, NYAP2
